Paper: PMC8826423
Source: Rummagene, which extracts columns of genes from supplementary tables. Genes are given as human symbols even where the study used another organism, and not in the table's order.

Column: fonc-11-822745.nxml--Target
Caption: malignant biological behaviors of GC cells and ultimately promote tumor formation and progression ( **Table 1**)  miRNAs regulate histone modification in GCMMP-14 promoterHKDC7HDAC2HDAC9KDM1ARBP2KDM2AJMJD2BDNMT1, EZH2SIRT1KDM2BSET8
Genes (9): HDAC2, HDAC9, KDM1A, KDM2A, KDM2B, KDM4B, KMT5A, RBP2, SIRT1
